Paper: PMC7925629
Source: Rummagene, which extracts columns of genes from supplementary tables. Genes are given as human symbols even where the study used another organism, and not in the table's order.

Column: Table_1.DOCX-0-Primers
Caption: as references. PCR primers were designed from the reference sequences and are listed in **Supplementary Table 1**  Click here for additional data file
Genes (8): F5, CD1D, ATP5PF, F3, F2, F7, CD1C, CD1A
